Source: Rummagene, which extracts columns of genes from supplementary tables. Genes are given as human symbols even where the study used another organism, and not in the table's order.

Genes (6): COX4I1, ACADM, MYH14, SLC25A4, HBB, COX6B1
Column: 41540_2021_Article_171.nxml--Protein
Caption: backbone of the network50. Clique structures in the network make the network robust51 and stable5**2**  Potential network targetsACADMCOX4I1COX6B1HBBMYH14SLC25A4

Genes (596): SRD5A2, PSAT1, ARL5A, ACAT2, RARRES1, ADORA2B, HSD17B1, TRPV3, HS3ST1, SYN1, CYP2C8, GABBR2, IGFBP3, RXRB, NMNAT3, PRKCA, AKR1C1, PTGER1, RAB7A, SULT1E1, MCCC2, RNASE2, SRR, LDHA, GABRA1, PKIA, ADRA2A, MDH1, GPR12, ADH1C, AMHR2, GSTP1, NR0B1, GCSH, PTH, ADRA2C, OPRM1, CALM1, DLAT, ACVR1, PPARD, MAOA, TRPV4, CA5A, PPARA, SLC18A2, CA14, B3GAT3, ABO, CACNA1G, KYNU, KYAT1, PPT1, GLRA3, PHYKPL, EIF2S3, PTGR1, CMPK1, ALAS2, G6PD, ADRB2, GRIN3B, PLPBP, CACNA2D2, HTR2A, ACADS, SLC25A4, PDK3, ALDH1A2, RBP4, RNASE4, AKR1B10, DHRS4, AK2, GRIN2B, GRK2, PLA2G2E, GPR18, TH, PTGER4, HCN2, RLBP1, PCCB, MTHFD2, SLC5A6, RARA, HDAC9, MTHFR, ECI2, RND3, GM2A, PGK1, TRPM7, SCN2B, GET3, PFKFB4, PDE5A, ADRA1A, SULT1B1, ALDH1A1, HBA1, GAD1, PCYT1A, GRIN2A, TUFM, CA1, B4GALT1, C8G, PDE2A, SCN2A, LRAT, HNF4G, HDC, BCAT2, RHO, DHRS11, UMPS, HSD17B11, HMGCS1, MTR, BCAT1, EXTL2, TRPA1, LTF, PTGS1, NAE1, ADH5, VDAC1, ADRA2B, ABCB1, ABL2, AK8, HRAS, DCPS, SGPL1, ACSS1, B3GAT1, ESRRG, NQO2, SULT1A1, TK1, POLK, DAPK1, ASS1, YWHAE, GUCA1A, PDXP, SPR, COX8A, CA3, DHFR, ACAD8, GNAI1, CNR2, PRKAA1, SCN10A, SPTLC3, GSR, ZFY, TNK2, NME1, PFKFB1, ABCC2, LCN1, AK1, SCN9A, PYGM, CCT3, RXRG, AKR1D1, COX7A1, ABCC4, SULT2B1, SCN8A, RABGGTA, PRKCB, PCCA, GLRA1, METAP2, MT-CO1, CACNA2D1, ME1, NDUFA9, MYH14, HNF4A, PC, OGDH, COX6A2, NNT, CYB5R1, PNP, CHRNA7, ARF4, OBP2A, SCN1B, LPA, SPTLC1, PLA2G1B, ARL3, CHRNB4, ACVR1B, PHOSPHO1, PLA2G2D, GC, NR1I2, LTB4R2, IGSF10, SAR1B, SPTLC2, BST1, PMS2, NME2, AIFM1, MT-ND1, ACOX1, MAPK12, GPBAR1, CA5B, CELA2A, NQO1, AFG3L2, TYMS, MTFMT, ERO1B, SCN4B, DDC, CREB1, TAT, GUK1, CTH, RCVRN, NCOA1, SCN11A, MOCOS, CDC42, CDK2, RNASE3, PYGB, HS3ST3A1, HNF1A, WARS1, RBP1, PCYT1B, ADRA1B, SCN7A, RAP2A, HMGCR, TRPV2, MMP3, HPGDS, SCN4A, RALA, RARB, CLPP, CYB5R3, HMGCL, GABRA3, IVD, NT5C2, EPHB2, NCOA2, GYG1, ATP2A1, DPYD, IMPDH2, TK2, GCDH, PIK3R2, MTRR, COX6B1, PLA2G2A, PDXK, TGM2, LSM6, NR3C2, TLR4, SOD1, GNAT1, POR, NDST1, CACNA1I, SRC, ALOX5, ALDH1L1, CYP26C1, ABCB11, GRIN3A, PDXDC1, RAD51, APOD, WDFY2, GNAS, PVR, SIRT5, POLB, PAH, PRKAB2, DBI, AR, BHMT, ABCC9, SULT2A1, IL4I1, ADCY2, GSK3B, ALDH5A1, ATIC, PPP3R1, CACNA1A, BLVRB, GLUD1, ARF6, FURIN, PPP2CB, PLD2, RBP3, RDH14, SYK, AZIN2, HLCS, SRPK2, PDK4, RDH5, PRKAR2B, ABCA1, GMPR, FHIT, GRIN1, ALK, PDE4A, RAN, CNR1, GRK3, CA12, GPR55, PTGER3, SLC18A1, TPH1, XDH, ADA, FECH, TOP2B, GABRA4, AKR1C2, ACVRL1, BCHE, PTGER2, SDS, RIDA, PLAT, AKT1, IGF1R, CES1, INS, TYR, ADORA3, PAEP, ABCC1, FBP1, ARL5B, MED1, SCN5A, GMDS, KAT5, NR1H3, COMT, BCKDK, CDK15, RETSAT, PDE4D, SHMT1, MAOB, PRKAB1, GLRB, NR1I3, RARG, GPT2, SEC14L3, DGKA, ACHE, ARAF, RABGGTB, RPL37, PLD1, EPHA2, S100G, AKR1C3, KAT2A, PRKACA, COX6C, GCAT, RNASE1, TXNRD1, PRKAR1A, DNTT, PIM1, DTYMK, PAPOLA, HBB, NOS3, VDR, RXRA, CYP26B1, AKR1A1, RAB9A, GOT1, GABBR1, CA4, EFL1, MTHFD1, ACADM, HOXA10, FTCD, EIF4E, MAPK10, NOS1, OPRD1, PDE4B, NR1H4, AGXT, ADORA2A, TRPV1, THNSL1, ARL1, COX7C, GFER, CSNK2B, ESR1, CSNK2A1, HPRT1, PMP2, SIRT3, HDAC2, ADRB1, ABL1, ADCY5, ACACA, AADAT, LY96, AADACL2, ABCG1, COX4I1, RDH11, PPP2CA, DHRS3, HTR1A, PPP3CA, GRIN2D, VLDLR, ACSL1, SCN1A, KIF1A, GAPDH, CRYZ, UCKL1, GRIN2C, CA6, PIK3R1, CYRIB, ACTA1, PIK3CA, PTGS2, SLC15A1, HBA2, ODC1, PNPO, TRPM8, LCN9, EEF1A1, S100B, ADSS1, PIK3R3, TPR, CBS, CYP27B1, GOT2, KAT2B, ACADSB, ALAD, IMPDH1, TNF, CYP26A1, P2RY11, HLA-B, PPP5C, AMT, ACSS2, PAPSS1, SCN3A, HSD17B8, HSD11B1, FKBP1A, HINT1, CRAT, ABCC8, YARS1, PLG, RAC1, OAT, PARP1, GAD2, LCK, ACACB, CACNA1H, RAB11A, CA2, ARF1, MCCC1, NFS1, ADCY1, ADORA1, SEC14L4, SCLY, NMNAT1, ALDH1A3, CHRNA2, ABAT, ALAS1, MAPK1, SDSL, RHEB, GALK1, GPRC5A, CFTR, IRGC, FABP6, HK1, APP, DLG4, ISG20, B2M, NPPB, CHRNA4, AKR1B1, GLDC, PYGL, SHMT2, PTGDR2, GLT6D1, FDXR, TRAPPC3, GLTP, PGR, SCN3B, CSAD, TKT, RDH8, ASNS, ABCC6, RDH12, SQLE, LTB4R, CHRNB2, EEF2, CA9, ADRB3, RHOA, INSR, GSPT1, SERPINC1, GABRA2, APAF1, PSG5, KYAT3, KIF2C, SEC14L2, DCXR, GABRA5, AGXT2, RDH13, PPARG, P2RY2, GSS, HAO1, TGM3, GADL1, BHMT2, GABRA6, UBC, ADRA1D, LALBA, CACNA1B, ITPKA, IDH1, SEPSECS, CA7, UCK2, RAB8B, RAB5A, CPA1, ESR2, ADH1B, COX7B, CHRNA3, LCN2, DAO
Column: 41540_2021_171_MOESM2_ESM.xlsx-Protein_lists-L3_cheminformatics_Analysis
Caption: in the third century BCE29. In an earlier experiment, spanning a total period of 2**1**  Dataset S1

Genes (33): NME2, MDH1, CA2, YWHAE, DBI, SLC25A4, SOD1, GAPDH, AK2, HBB, COX4I1, PYGB, MYH14, HINT1, LDHA, GOT1, AK1, FKBP1A, EEF2, CALM1, HBA1, CRP, ACSS1, GOT2, DLAT, GC, PGK1, PYGL, ACTA1, IVD, AKR1B1, ACADM, HPRT1
Column: 41540_2021_171_MOESM2_ESM.xlsx-Network_for_L4_-_N-Nodes_38
Caption: in the third century BCE29. In an earlier experiment, spanning a total period of 2**1**  Dataset S1

Genes (31): HPRT1, PYGB, ACTA1, EIF2S3, PYGL, GAPDH, HINT1, HBA1, AKR1B1, YWHAE, CRP, NME2, GOT2, PGK1, SLC25A4, SOD1, EEF2, COX6B1, ACADM, AK1, MDH1, CA2, AK2, DLAT, ACSS1, PYGM, ACADS, LDHA, CALM1, OGDH, GOT1
Column: 41540_2021_171_MOESM2_ESM.xlsx-Network_for_L4_-_N-Unnamed_1
Caption: in the third century BCE29. In an earlier experiment, spanning a total period of 2**1**  Dataset S1

Paper: PMC7884732
